Paper: PMC5656293
Source: Rummagene, which extracts columns of genes from supplementary tables. Genes are given as human symbols even where the study used another organism, and not in the table's order.

Column: v1.xml-Table_1-Name
Genes (10): IL2, KIT, CD8A, CD4, CD28, IL10, CD69, CTLA4, IL7R, CD44
